Paper: PMC5519064
Gene lists read by software from the paper's tables and supplementary files (Rummagene). Names were converted to human gene symbols, whatever the organism studied; row order is not kept.

Column: pone.0180824.s010.docx-0-Gene
Caption: to whether they are differentially expressed after Candida stimulation for 4 and 24 hours (**S6**)  Differential expression of genes that are located within a 500 kilobase (kb) window around the candidaemia-associated SNPs upon Candida stimulation at 4 hours.Bolded genes show a log2 fold change > 1.5.(DOCX)  Click here for additional data file
Genes (16): BCL3, BLZF1, C1QTNF1, CISH, IFI27, IGFN1, IL27, LAD1, MAP3K8, PROC, STOM, TNC, TNFSF15, TNFSF8, TNNT2, TRAF1

Column: pone.0180824.s011.docx-0-Gene
Caption: they are differentially expressed after Candida stimulation for 4 and 24 hours (S6 and **S7**)  Differential expression of genes that are located within a 500 kilobase (kb) window around the candidaemia-associated SNPs upon Candida stimulation at 24 hours.Bolded genes show a log2 fold change > 1.5.(DOCX)  Click here for additional data file
Genes (25): AKR7A3, APOE, ATP1B1, BCL3, C1QTNF1, CISH, GLT1D1, IFI27, IGFN1, IL27, LGALS3BP, MYO7B, NECTIN2, NUPR1, PROC, RASSF1, RBFOX3, RELB, SEMA3F, SERPINA1, SERPINA6, STOM, TNFSF15, UBD, ZNF438

Column: pone.0180824.s006.docx-0-Ensembl_ID
Caption: found to be more strongly induced both 4 h and 24 h after stimulation (**S2 Table**)  A total of 246 protein-coding genes were differentially expressed at both 4 and 24 hour-Candida stimulation, showing >1.5-fold higher expression compared to RPMI medium used as control.(DOCX)  Click here for additional data file
Genes (232): ABCA6, ABTB2, ACOD1, ACSL1, ADM, AK4, AMOTL2, APOBEC3A, AQP9, ATF3, B4GALT5, BATF, BATF2, BATF3, BCAS1, BCL2A1, BCL2L14, C11orf96, C1QTNF1, C1orf122, C3, CACNA1A, CAMK1G, CASP5, CCL2, CCL20, CCL7, CCL8, CCM2L, CCRL2, CD274, CD80, CDC42EP2, CES1, CFB, CH25H, CISH, CLEC4E, CLGN, CLIC4, CMPK2, COXFA4L3, CPM, CSF2, CSF3, CXCL1, CXCL10, CXCL2, CXCL3, CXCL5, CXCL6, CXCL8, CYP19A1, CYP2J2, DDX60, DEFB1, DHX58, DRAM1, DTX3L, DUSP5, EBI3, EDN1, EHF, EIF2AK2, ELOVL7, EPSTI1, ETS2, ETV3L, ETV7, F3, FAS, FBXO6, FEZ1, FFAR2, FJX1, FLT1, FSCN1, FSD1L, G0S2, GADD45G, GCH1, GJA3, GJB2, GPR84, GPRC5A, GREM2, GSDME, HCAR2, HCAR3, HELZ2, HERC5, HERC6, HEY1, HPN, HRH1, HSD11B1, ICAM1, IER3, IFI27, IFI35, IFI44, IFI44L, IFI6, IFIH1, IFIT1, IFIT2, IFIT3, IFIT5, IFITM1, IFITM3, IFNG, IL10, IL12B, IL13, IL15RA, IL19, IL1A, IL1B, IL1RN, IL27, IL2RA, IL36G, IL36RN, IL4I1, IL6, IL7, INHBA, IRAK2, IRF7, ISG15, ISG20, ITGB8, KCNJ2, KLF5, KMO, LAG3, LAMB3, LAMP3, LPAR1, LY6E, MACC1, MAFF, MAP3K8, MCTP1, MFSD2A, MGLL, MMP10, MMP14, MSC, MT2A, MX1, MX2, NBN, NEU4, NEXN, NFKBIA, NFKBIZ, NINJ1, OAS1, OAS2, OAS3, OASL, OLIG1, OLIG2, P2RY6, PARP12, PARP9, PDPN, PFKFB3, PHLDA2, PI3, PIM2, PLAU, PLAUR, PLD1, PLEK, PLSCR1, PML, PNPLA1, PPP1R15A, PSTPIP2, PTGS2, PTX3, RGL1, RIGI, RIN2, RIPK2, RNF144B, RSAD2, RTP4, SAMD9L, SCN1B, SERPINB2, SGPP2, SIGLEC1, SLAMF7, SLC1A3, SLC2A6, SLC39A8, SLPI, SMTNL1, SOCS1, SOCS3, SPATC1, SPATS2L, SPINK1, SSTR2, SYNPO2, TAFA2, TCF7L2, TDRD7, TFPI2, TLR2, TMEM54, TNF, TNFAIP2, TNFAIP6, TNFSF10, TNFSF15, TNIP3, TRIM21, TRIM22, TRIM36, TRIP10, TXN, UBE2L6, UPB1, USP18, WNT5A, XAF1, XIRP1, ZC3H12C

Column: pone.0180824.s006.docx-0-Gene
Genes (241): ABCA6, ABTB2, ACOD1, ACSL1, ADM, AK4, AMOTL2, APOBEC3A, AQP9, ATF3, B4GALT5, BATF, BATF2, BATF3, BCAS1, BCL2A1, BCL2L14, C11orf96, C1QTNF1, C1orf122, C3, CACNA1A, CAMK1G, CASP5, CCL2, CCL20, CCL23, CCL3, CCL3L1, CCL4, CCL4L1, CCL4L2, CCL7, CCL8, CCM2L, CCRL2, CD274, CD80, CDC42EP2, CES1, CFB, CH25H, CISH, CLEC4E, CLGN, CLIC4, CMPK2, COXFA4L3, CPM, CSF2, CSF3, CXCL1, CXCL10, CXCL2, CXCL3, CXCL5, CXCL6, CXCL8, CYP19A1, CYP2J2, DDX60, DEFB1, DHX58, DRAM1, DTX3L, DUSP5, EBI3, EDN1, EHF, EIF2AK2, ELOVL7, EPSTI1, ETS2, ETV3L, ETV7, F3, FAS, FBXO6, FEZ1, FFAR2, FJX1, FLT1, FSCN1, FSD1L, G0S2, GADD45G, GCH1, GJA3, GJB2, GPR84, GPRC5A, GREM2, GSDME, HCAR2, HCAR3, HELZ2, HERC5, HERC6, HEY1, HPN, HRH1, HSD11B1, ICAM1, IER3, IFI27, IFI35, IFI44, IFI44L, IFI6, IFIH1, IFIT1, IFIT2, IFIT3, IFIT5, IFITM1, IFITM3, IFNG, IL10, IL12B, IL13, IL15RA, IL19, IL1A, IL1B, IL1RN, IL27, IL2RA, IL36G, IL36RN, IL4I1, IL6, IL7, INHBA, IRAK2, IRF7, ISG15, ISG20, ITGB8, KCNJ2, KLF5, KMO, LAG3, LAMB3, LAMP3, LPAR1, LY6E, MACC1, MAFF, MAP3K8, MARCKS, MCTP1, MFSD2A, MGLL, MMP10, MMP14, MSC, MT2A, MX1, MX2, NBN, NEU4, NEXN, NFKBIA, NFKBIZ, NINJ1, OAS1, OAS2, OAS3, OASL, OLIG1, OLIG2, P2RY6, PARP12, PARP9, PDPN, PFKFB3, PHLDA2, PI3, PIM2, PLAU, PLAUR, PLD1, PLEK, PLSCR1, PML, PNPLA1, PPP1R15A, PSTPIP2, PTGS2, PTX3, RGL1, RIGI, RIN2, RIPK2, RNF144B, RSAD2, RTP4, SAMD9L, SCN1B, SERPINB2, SGPP2, SIGLEC1, SLAMF7, SLC1A3, SLC2A6, SLC39A8, SLPI, SMTNL1, SOCS1, SOCS3, SOD2, SPATC1, SPATS2L, SPINK1, SSTR2, SSTR3, SYNPO2, TAFA2, TCF7L2, TDRD7, TFPI2, TLR2, TMEM54, TNF, TNFAIP2, TNFAIP6, TNFSF10, TNFSF15, TNIP3, TRIM21, TRIM22, TRIM36, TRIP10, TXN, UBE2L6, UPB1, USP18, WNT5A, XAF1, XIRP1, ZC3H12C
